Paper: PMC7461261
Gene lists read by software from the paper's tables and supplementary files (Rummagene). Names were converted to human gene symbols, whatever the organism studied; row order is not kept.

Column: 12967_2020_Article_2510.nxml--ID
Caption: Following Institutional Review Board (IRB) approval (IRB Protocol #**1**)  Patient informationP1P2P3P4P5P6F1F2F3F4F5F6F7F8F9F10F11
Genes (10): F9 F8 SLC10A4 F3 F11 F5 F2 ATP5PF F7 F10
